Source: Rummagene, which extracts columns of genes from supplementary tables. Genes are given as human symbols even where the study used another organism, and not in the table's order.

Genes (5): ABCC8 ACVRL1 CD1A ENG KCNJ11
Column: 1471-2105-11-140.nxml--Regulator; 1471-2105-11-140.nxml--Target; 1471-2105-11-140.nxml--Unnamed_1; 1471-2105-11-140.nxml--Unnamed_2
Caption: used four groups of genes. The first one consisted of eight histone genes (HHT1, HHT**2**)  Information regarding the increase of efficiency and simultaneous decrease of complexity throughout the various training phases of ENFRNTargetHTA1HHF1HTA2HTB2HTB1HHF2HHT2HHT1

Paper: PMC2848237
